Source: Rummagene, which extracts columns of genes from supplementary tables. Genes are given as human symbols even where the study used another organism, and not in the table's order.

Genes (492): SPATA33 SCN1B YY1 CYB561D1 ING5 PTBP1 ASB18 CES3 ANXA11 EPSTI1 C1QL1 DAND5 GLOD5 MCM5 FBXL18 FAM89A DBH RANBP3 IPPK UNC13D LEF1 WNT7A PAX8 KCNK12 EEF2K ADAMTS17 FOXP4 PTPN5 LARGE2 FAM43B CD247 HCN3 SYT3 TOMM34 ANK3 SH3GL1 DUSP18 IHH BHLHE40 NUMBL ATP8B3 MED11 BLOC1S3 DBP ZNF880 TAX1BP3 TRMT2B ZDHHC17 FAM89B SLC25A27 PDE6B BLOC1S1 DGCR2 RGMA RAB33B CACNB1 CCDC24 NAB2 LRRTM1 TMEM119 RTL8B INS C19orf12 SPACA9 VAT1 MAP3K7CL CHAC1 VWC2L ZNF749 ZNF697 CTF1 ST7 XYLT1 CSAD NOVA1 ARL2 CD96 FAAP20 FRK HTR2C FCGR2A DBNDD1 NANOS2 ARL5C STRN4 SYT1 SUV39H1 PHYHIP SMURF2 ALOX15B RIN3 PMM2 ST3GAL2 SERF1A UBQLNL MARVELD2 NRGN SNCG CD8A FXYD2 RDH11 SMAD6 PPP2R5B CBX4 FOXA3 ADAM10 BTBD19 CTRC MYCN TAF8 WDR76 CPLX2 ARHGAP36 TPBGL SATB2 LRRC25 RYBP EVX1 LNX2 KIF17 ATG9A GPD2 TMUB1 CALCR SEPTIN14 ESYT1 VMA21 ARFRP1 SSU72 PTPRR C1QL4 STK40 SHOX CA8 SIRPA LRRC3 DMWD PLCH2 NOG PXDC1 CST7 ADCY9 ACBD3 GALNT7 DDA1 RFXAP RGL3 EPHA3 WDFY1 TMEM250 RHOG PAPPA TMCC3 GNAI3 HASPIN PSG5 TAF7L HIF3A NCKIPSD PPP2R3A FAM167A SPRED1 IDH3G TLCD3B LRRC10 MAPK4 ATP6V1G2 TOM1L2 VTI1A HOXA13 PIGR ERGIC1 CAPN6 LDOC1 SEPTIN5 CCDC149 DGKD NEK10 DECR2 QPCTL ZNF276 HIP1 TOMM40L CDK6 HSPA1B MEIS1 TFAP2A KRTAP10-10 SPRN ONECUT3 PLCXD1 CEP85 TAPBP H3C7 GLYCTK CDK5R2 S1PR2 MRPS17 PEAK3 AGMAT CNN2 GPRC5B GSX1 PRRG3 FHIT DRC3 HOXB4 B3GAT3 KLF4 ATP6V1H LURAP1 C1QTNF8 PTAFR ISLR2 LTBP4 CCNE2 LRRC19 FOXE3 C10orf105 CFAP97D1 NXN ACTMAP CLCN6 GSDMA UBE2R2 DESI1 TNFRSF13C VMAC KCNIP2 SNTB2 DGAT1 SPMIP6 ACER1 CHRM1 DUSP28 FAHD2A C8orf82 SCRT1 ZNF543 C16orf54 LTO1 SLC22A13 MMEL1 KDELR1 NDE1 RAX MIDEAS PCDHB11 GATD1 HAUS5 HAS1 SCAMP4 RPRM KRTAP5-7 GPX3 CSK MMP25 MARK4 NACC1 NLGN3 ZDHHC19 BICD2 MAX EML5 MRNIP CFAP418 REPIN1 OSMR ECH1 LMX1B BARX1 SMIM15 CLU ZNF99 MRPS12 MT2A GRM4 KLHL27 CDCA4 CACUL1 CKS1B NDUFV3 TIFAB CASS4 CCDC85C INA CCND2 OSBPL2 PXN HTR3D DIXDC1 HS3ST5 ZNF595 SAMD10 IQSEC2 FUT8 GPR22 BRINP1 MCAT SLC48A1 UROC1 CACTIN FUT9 SMIM24 ZNF622 FAM168A ZNF497 PRXL2C SKOR1 TBC1D10C SRPRA PLEC SERPINF2 ZNF281 SYS1 PTMA STK4 FAM76A FBXL16 ZKSCAN7 LRRC47 OTP MYL2 MAGEA10 GLTPD2 KRT80 MFSD2B PTGES LMBR1L AQP2 C5AR2 GINS3 TRAF6 KLF1 PRRT1 EVI5 KRT71 KDSR IGF2 POLR2L C1orf174 KIF18B ROCK1 CPTP PTPN4 PREX1 MVB12B THRA ITGB4 E2F5 GMNC FGFRL1 SSTR5 SMAP2 NCEH1 KHDC3L ELK1 CBY3 VENTX ZNF835 LYSET SNX15 JCAD ADPRHL1 RECK MEX3D IST1 BCL2L13 SOCS6 GALNT9 CLDN4 LBX1 UBXN10 SLC38A7 STX4 CCND3 RALGPS2 SGPP1 CORO7-PAM16 GALNS SELENOW MDM4 TSPAN14 TRAPPC2 PRAF2 TTC22 RAB20 ZBTB3 ACADS CYB561 ATP6V0E2 WNT2B LIN54 DHRS13 RAC3 ATP5F1D PLVAP DFFB C1QTNF1 OTX1 STXBP1 TMEM132E CREBZF FZD10 SERF1B ODAD1 SURF4 PLEKHA5 BNC2 FGD6 CTDSPL KIAA1210 HTR4 CORO1C FAM114A1 GNAQ FAM117B ASIC2 HDDC3 MAFK PTMS EFNA2 PSMD7 GPS1 MEIS3 MIPOL1 TOR4A LSM7 WDR38 PEA15 FJX1 TNNI1 LRRC75B PNOC ATP5MJ GPN2 ABCC12 LPCAT3 PER2 ZBTB12 GREM2 BRSK2 LIME1 LY6K AP3S2 SEPTIN11 TSPAN17 PIP4P1 REXO1 MAU2 PRR29 LIX1L ANKRD54 TMEM185B MARCHF8 ADIPOQ CDON MLANA WDR55 ZBTB46 BAX CYB5R3 FAM53C BNIPL SLC7A8 SHOX2 MNX1 ZNF503 CAMKMT CIDEB UBE2D4 DGCR6L C1orf159 PTGIS RHPN1 FRMD8 PYDC1 TBCK TP73 ATP6V0D2 PAM16 PAFAH1B1 SEPTIN4 ZNF726 ARPIN-AP3S2 PPP1R3G RAB36 CYP1A2 SDCCAG8 KDM8 CCDC163 HNF4A
Column: Table5.XLSX-Predicted_targets-Unnamed_1
Caption: Click here for additional data file

Paper: PMC9871261
